Paper: PMC6430658 (part 2 of 4)
Source: Rummagene, which extracts columns of genes from supplementary tables. Genes are given as human symbols even where the study used another organism, and not in the table's order.

Column: NIHMS1515442-supplement-Sup_Table_4.xlsx-Fumarate-sensitive_peptides-SYMBOL
Caption: IA-alkyne analysis to define cysteine residues capable of directly reacting with fumarate (“fumarate-sensitive cysteines”; **Supplementary Dataset 4**)
Genes (1997): GTF2I, PSMG4, HEXA, PEX19, TUBA3D, TDG, SNU13, SNF8, XPOT, CLIC5, RABGAP1L, GEMIN4, PHF10, NSDHL, USP11, AHCYL1, BCAS2, BCAT1, TUBGCP4, GNB3, MYO6, NT5DC1, POLK, CHERP, COPB2, PFN2, CDKN2AIP, NAMPT, MLXIP, PAFAH1B3, ACAT2, CPOX, RPS6KA5, RTKN, RABEPK, GART, HECTD1, ECT2, EEF1G, FTO, MED9, KNSTRN, PSMD4, RPAP2, VIM, TIGAR, C1orf50, DOK1, ZMYM2, DDX19A, WDR7, CYP51A1, MTMR1, TXNDC5, CCAR2, GEMIN2, SLK, FARSA, MBIP, TTF2, COPS4, COG4, PITRM1, PAICS, PYURF, STK38, TCAF1, OTULIN, CMTR1, EXOSC8, IDE, WDHD1, ACOX1, DOCK7, PRRC2C, PURB, LAP3, CRTC2, GAK, VCP, GPKOW, DNMBP, EIF3I, SESN1, SAMHD1, TP53BP1, RPP30, WDR37, MAP2K4, RPS12, NUDT6, HNRNPM, WAPL, KEAP1, SH3PXD2B, PABIR1, USP7, FAM168A, CHEK2, DNAJA2, DNAJC2, ACOT2, NIBAN2, PRKCI, ANKFY1, MAPKAPK3, RPS4X, PIAS2, TRMT13, XPO5, TMOD3, SMAP2, GAMT, CEP55, MCM4, IFT27, TAF6L, PFKFB3, CHRM1, CRYZL1, ULK3, CCNH, STRN3, GYS1, ERCC3, PSMD9, ELL, CRBN, ZC3HAV1L, TSLIG3B, FAM222B, PFKFB2, SSB, PPA2, CNPY3, OGT, HGH1, RSBN1, CASP2, RPLP0, UNC45A, PSMC4, MPI, ZC2HC1A, MT2A, CLTB, RPS16, XIAP, CTPS2, H3-3B, OSGEP, NUDT8, DPH1, UEVLD, HGS, PFKP, MPG, CDC34, ANKRD54, INTS9, ARAF, EIF3H, GOLGA3, UBE4B, PSMD1, PSMC5, CS, PLS3, MAPKAP1, NT5C2, SH3RF1, EPS15L1, FBXO30, GMPR2, PRKAA2, IDH2, NUDT9, ZFAND5, HINT3, CTPS1, FKBP4, RPRD2, CDC20, CDC37L1, MMADHC, CCDC97, FNBP1, C2orf69, PLPBP, LAMTOR2, TARS2, ZC3HAV1, PPM1G, STARD7, IPO13, CAPN2, P4HA2, ADK, MMAB, PTOV1, DCTN1, NACC2, MEPCE, NUDC, AHSA1, PSMD12, LARP4B, RCOR1, GIGYF2, RFC1, RPL32, GCAT, GLCCI1, BLOC1S6, CSTF2, MAPK9, DPH3, POLR1B, SGTB, SRI, SCML1, GFPT1, PRKDC, APTX, PCBP2, MLST8, RUVBL2, USP15, MORF4L2, FBXO7, SP4, HDAC1, KRTAP4-12, TUBB2B, GOLPH3L, CBS, MGME1, MAPRE1, FAM185A, PTGES3, MICALL1, DENND6A, LTA4H, SEC24C, ELP6, MRPL54, PCID2, KDM5C, FECH, IARS1, METTL3, CTSB, SF3A1, OSBPL9, PRPF38B, MVK, FASTKD5, ACTN1, RBPJ, RBBP9, STRN, TRAF2, UBR5, WDR48, NT5C3B, PDLIM1, ZNF747, COG1, SUPT6H, MRTFA, RAD54L2, EIF3CL, NUDCD2, TXN2, RPL18A, MAP7D2, NAA30, DNAAF5, TTC1, SGTA, BIRC2, TRAPPC12, PTPN11, PCK1, CAST, RPS21, RPS8, HNRNPLL, ADAT1, ACAA1, EEF1A1, EIF2S3, THNSL1, SND1, DCPS, USP48, CHD4, AKAP10, RUFY1, PCCB, RAPGEF6, RAD18, CDC42EP4, PPP2R5D, IVD, METTL2A, FASN, MIER1, FHL1, CYFIP1, MTHFD1, CDC25C, DENND4C, ECPAS, PEF1, ZNF687, EIF3A, PLEKHA3, SMG9, F8A3, COX6B1, EPHB6, CSTF2T, XRCC2, ACER2, ASRGL1, RPS3A, LARP6, WDR26, THOC1, DCTD, C9orf78, ELP2, RAD50, MACF1, NFKB2, HNRNPA3, EPS15, LARP4, TUBA4A, TTC33, ABCF2, CHTF18, SCP2, ELOB, NDUFAF5, OSBPL2, WNK2, POLR3E, NCAPH, UROS, IBA57, CLIC4, GFM1, API5, DIAPH1, BRCC3, PKLR, RABGGTB, PAPSS1, GID8, CDC23, GTF2F2, LIN7A, EXOC5, IP6K1, FAHD2B, RAN, SMC2, DUSP9, HNRNPH1, RPS11, UGDH, PPP6R1, PLK1, NTAN1, ADD1, ELP3, NOTCH2, ACOT9, GNB1L, LONP1, SVBP, FAM117B, ZFTRAF1, HEATR3, DDI2, SNX6, EEF1B2, LTBP4, KCTD3, POLA1, LRRC41, RPL34, TELO2, CASC3, AMOT, DIS3, RPS5, IST1, MKLN1, ARL2BP, ATG2B, TAF7, ZNF620, MTMR2, RTN4, TTLL12, HSP90B1, TPT1, HTT, WDR55, WDR12, SMARCA4, CFAP418, TSLIG2, DTNBP1, LIG1, DDX11, LSM14B, SYT2, RNF220, COPS7B, TRAPPC1, CDK11B, GLA, BCR, SMARCAD1, MRPS11, ATP6V1B2, UBE2R2, TSR1, STRN4, MCM3, CALR, ACLY, NR2F2, VAC14, MYO15A, WIPI2, NUDCD1, STK26, CAMK4, DBN1, RPL10, BOLA1, GTF3C6, DHX57, ADSL, HAUS2, NPM3, TUBB3, AKT1, IRF3, RPE, RANBP2, KDM4A, CCT3, ZYX, PSMB7, ANXA1, UBAP2, KPNA6, PRPSAP1, SIAH1, RPL27A, TCP1, HUS1, RRP1B, MAP7D1, GMPR, TLN1, CLNS1A, ZFP30, AASS, YWHAQ, BRIP1, ELOC, IDH1, BAG3, LUC7L2, SDHAF3, ARMC6, MASTL, ISCA2, ORC3, SRC, DLGAP5, FDX2, MRM2, ZC3HC1, CAND1, SMNDC1, IPO5, WASF2, MCMBP, NIT2, UBQLN4, UBA3, AHSG, DHRS7, POFUT1, HAUS8, CCT5, CLIC1, PAWR, ERI1, DERA, HMGB1, RPL11, NUP85, PRDX5, ERF, PRKACA, NARF, COPS6, ARF5, WASF3, ERCC6L, SNAPIN, UBE2V1, AP3M2, SELENBP1, NXF1, RPN1, CDC73, NSMCE3, IRS4, TSEN54, PABIR2, CTU2, MIF4GD, TBC1D10B, AIMP2, BLMH, RECQL, ANLN, ARPC2, SCLY, ANKLE2, UROD, HNRNPK, MYO1H, C8orf82, TRDMT1, SMARCC1, UBXN4, ZC4H2, ME2, CSE1L, N4BP1, CHMP5, XRCC3, RPL10A, CDK16, BZW1, EPRS1, GRSF1, ZNF672, ALB, SAMTOR, POLR2A, PRKAR1A, ATP5PO, TSR2, AARS1, NIPBL, PARG, COG3, MTHFD2, CCDC88A, SMU1, PSME1, ANXA6, KHDRBS1, POLR3D, MAP2K6, GTPBP1, PPME1, CARS1, IREB2, POLD1, HSD17B10, ABCE1, OTUB1, DPH2, LANCL1, ZRANB2, MCCC2, ACBD7, KIF5C, TARBP2, TRMT10C, C17orf75, CHKA, ZNF100, CRTC1, CHML, GFUS, NR3C1, DIP2A, ZFP91, GLMN, RPA2, ANKRD16, DNM3, RPL3, STK11, AKAP9, CFL1, MID1IP1, BUB1, UNK, BLOC1S4, C5orf22, ATXN10, MAD2L1, UBA2, DNAAF10, MARK3, TNFRSF1A, RPA1, TANGO6, IQCJ-SCHIP1, WDR1, EXOSC6, TLE5, USO1, NUB1, SEPHS1, IMPACT, CDKN3, CTTN, EFCAB7, ALDH16A1, RAVER2, ASH2L, PCK2, COPA, PDXP, YTHDF2, SETD1A, TADA3, C11orf96, TXNDC17, PGK1, IPO7, AHNAK, SCYL2, PPIL1, SPECC1, MAP2K7, TRAPPC13, DNMT1, MSH6, BTF3, ENOX2, HNRNPU, GOLGB1, SF3B3, SIX5, RELA, GLRX5, MVB12A, FBXO22, CAPZB, PLA2G4A, CTIF, DDX17, MPND, ESYT1, STAT5B, CLASP1, DFFB, SAAL1, FNBP4, NELFA, TRIM25, IRGQ, PGM3, WDR77, LMNA, COPB1, CCT8, MYL6B, DDA1, PGP, PYGB, PC, GLUD1, ARF4, ZNF428, CNOT4, NUP54, EIF1AD, CDK5RAP1, ZC3H12D, HIC2, ARNT, ARHGEF6, ACTR6, SPAG9, EDEM3, SORBS3, GNL1, PCBP1, POLR3A, RIMOC1, PRPS1, RNF7, RPS3, SERGEF, DSP, LYRM7, RING1, STK32C, TTC38, AS3MT, CIAO3, DDAH1, TLE1, RPL7, STOML2, DNAJC12, NHP2, AHCY, ICA1, METAP1, COA6, ANKRD17, DDX1, ARF6, GRPEL1, LARS2, MANF, RAPH1, FSTL1, GPRASP2, ORC6, UCHL1, BLOC1S3, HMGCS1, POLA2, USP9X, PRKAR2A, CIP2A, DNAJC7, LIN37, TUFM, KIFBP, ACTL6B, SHKBP1, PGM2, INTS7, BCAT2, MICU2, SEC24A, BOD1L1, HMMR, ETHE1, CAMK1, MSH2, OSGEPL1, ALMS1, RPL7A, WDR18, ACTR2, DHX36, GSTCD, FLII, GSTP1, NTMT1, AKAP13, CUL2, MYL12B, PDCD2L, RRM1, PSMA5, C8orf33, TRIM9, EXOSC4, MACIR, TRMT10A, EIF4E3, RPL4, PRPF19, TRAPPC4, GLRX, ACTR10, PSMD10, RIPK1, EXOSC9, SLC7A6OS, VPS4A, TXNRD1, DDX5, EIF3E, TXNDC12, GANAB, CCDC117, RPLP1, VPS26C, RAB14, MRPS6, APPBP2, MDH1, NASP, CHUK, CDK5, PPP1R2, NCAPD3, PPP5C, PFN1, LARS1, HELLS, TMPO, PRIM2, RNF113A, VRK3, TWF2, MAK16, CBL, MAP3K19, MKI67, SAE1, EIF4A2, LANCL2, GAPVD1, NDUFS1, VBP1, DTWD2, RPS2, VGLL4, ARMC8, CPSF6, SMG8, RILPL1, NOSIP, CIAPIN1, SYMPK, DAXX, HSP90AB1, SF3B5, TXLNA, DSTN, ACO2, OSBPL11, TUBB, BIRC6, YWHAE, SPAST, SNAP23, HSPA4L, MARCKSL1, GPT, EFHD2, RAB28, PFKL, MAEA, HNRNPF, ARNT2, NAGK, TCP11L1, SYNE2, RRAGC, PAFAH1B1, HAT1, TXNIP, AMPD2, ZC3H14, RPL13A, NOCT, NCAPG, CDK8, DCP1B, MACROD1, IDH3A, DLAT, EIF4A1, ERO1A, COPG1, MAT2A, DARS1, PQBP1, EXOSC3, EEF1A2, HS1BP3, CACUL1, FHOD1, ERO1B, ALDH6A1, KLF16, ISOC2, ATG4B, TBC1D22A, COASY, NFRKB, DDX41, SEC16A, PDPK1, PRPF4, LRWD1, RBMXL3, PFKM, ISYNA1, PPCDC, ZWINT, PAFAH1B2, MRPL10, HAUS6, PRMT5, HSPBP1, MIA3, EIF2B3, TBC1D4, MAPKAPK2, TOPBP1, HPRT1, LRBA, FER, ACSF2, ROCK2, MKRN2, SMN1, PGPEP1, HADHA, GPT2, DTYMK, CORO1C, DUS2, TRAPPC5, DCAF7, TDRD7, CITED2, RIF1, GSTO1, MRI1, ZFYVE21, PGM1, AP1S2, PSMD8, PRDX2, NTPCR, PCLAF, DCXR, AURKB, PREP, SHMT1, NCKIPSD, TSC22D3, C2CD5, RPL14, TRMT61A, IKZF4, SP1, TXLNG, RANGAP1, OGFR, JUP, ACADVL, PMPCB, UBE3A, CELF1, RACK1, RAPGEF1, LRSAM1, RPS27A, NUP93, YWHAG, ALDH1B1, ASMTL, PHAF1, RIOK2, CASP9, OTUD4, MCTS1, LRRC47, DYNC2I2, GCN1, PSAP, RAD51D, ENOSF1, NSUN2, DDX6, SELENOO, ZFAND2B, NUMA1, ACAA2, MAP4K5, TNPO3, TLK1, COMMD6, BORCS7, DNAJA1, PLA2G15, FLCN, EHD1, ARPC1A, HCFC1, SKA3, DHX9, TSN, CUL3, OCRL, IVNS1ABP, RPL30, CD2AP, FKBP10, CPNE1, PYGO2, ASNS, WDR91, NAPRT, RNF114, DUSP22, RPS23, TAF6, WDR4, PDCD6IP, HADHB, ANAPC7, MADD, PNPO, ALKBH8, SKP1, GCDH, GAPDH, STAT3, HMGCL, MYH9, BCKDHB, NONO, SPAG1, DRG1, GTF3C3, BOP1, ALKBH4, TRAFD1, BCCIP, BOLA3, LUC7L3, PEPD, PSMA4, RFLNB, PPP4R1, DDX39A, FAM120A, FHL2, NADSYN1, MED15, HDAC2, PML, MAGED2, FH, COG8, KHSRP, FIGNL1, TRIM28, NFKBIL1, RANBP1, MRPS18C, ZWILCH, PRKCSH, SH3GL1, UBA1, RNF31, ELP1, ALDH18A1, EDC3, QRSL1, LAS1L, SPTAN1, PBK, SF3B6, HDLBP, STAT2, ADAMDEC1, COG5, GLRX3, NFS1, UPF1, LDHB, PRDX4, PSMG2, TBC1D13, ITPA, MCM6, GEMIN5, C12orf57, ETFA, MPP1, PPA1, CPPED1, CASP8, TEPSIN, RPS6KA1, CTU1, NOP56, RBBP7, SLBP, ATXN7L3B, AKAP12, CENPF, NDUFB9, AP4E1, AARS2, DNAAF2, ZBTB21, RPS20, SQSTM1, CLN5, NDUFV1, ATXN2, CA8, MALT1, PLOD1, DNAJB11, DCTN4, CSDE1, LAMB2, GALK1, ZFYVE16, IL17RA, KPNB1, TRIP12, ALDOA, TOP2A, DDX52, TBC1D15, RXRB, ANKRD13A, TRMT1, GMPPA, TRMT112, CKAP4, HEXIM2, VDAC2, EIF4EBP2, BTAF1, NAA15, PPP2CB, CPNE3, THOP1, IPO9, ADAT2, TUBB6, STARD10, TIMELESS, RBBP4, TYMS, SIRT1, RAB18, UBE2G2, SNX1, WRNIP1, KDM1B, XPNPEP1, DHX15, NR2F1, HDAC6, RPUSD3, LIMS1, TRAP1, DDX51, CEP44, NGLY1, NUP205, ZC3H4, CCS, MTMR14, ARL3, CRLF3, AK2, GNE, EIF3B, ACTB, ABL1, CXorf38, IQSEC1, APOBEC3C, VASP, COIL, CFAP36, ILKAP, RSAD1, CDC16, KLC1, MBD3, DCTPP1, PDK2, PRMT2IP, ACTR3, HOOK1, ZW10, FLNA, NAA10, NDRG3, TSC22D2, CEP43, LDHA, DCAF5, CD81, SUCLG2, GPHN, HDHD5, COL6A1, ILF2, VPS53, MCM7, PSMD3, PI4KB, KNL1, HSPA14, PRIMA1, TFCP2, POLR1G, SHCBP1, DCTN2, PSMC2, ACADSB, CEP170, SIRAL1, RPAP1, SUGT1, AP3B1, TJAP1, CSK, CPSF1, HNRNPL, YRDC, SRR, CWF19L1, ANKRD28, SUPT3H, NDUFS8, BUB3, XYLB, PHKA1, PXN, GINS3, KIF2C, NDOR1, ELAC2, CYRIB, MTA2, HPF1, STXBP4, USP10, TBC1D9B, GORAB, DUS3L, RNF40, DHX40, MCM5, CNOT10, IKBKB, SMC1A, ARPC4-TTLL3, PDCD4, BCL7B, CNP, FAM86B2, LCE1C, TUT4, AKAP8, SHTN1, C21orf91, UQCRC2, VAT1, SUCLA2, MAP1A, MAP4K4, SMARCD1, PRPF40A, CCDC50, ALKBH2, TSPYL1, ADRM1, MSRB2, KRT79, USP8, TBC1D23, PLOD2, HDAC3, NRBF2, UCK2, ALG13, KIF23, SIKE1, EIPR1, ZNF358, TACC3, PSME4, CHAF1B, CUL4B, ABRACL, CDC42EP1, IRAK1, ACTR1B, HMOX2, TBL1X, NFKB1, SART1, GCFC2, SPR, SRP68, PPP6R2, GET3, RTRAF, ASPSCR1, TRIM33, MINDY3, DCTN3, CPVL, IFT74, VSX1, POLE4, SDSL, RABGAP1, PKM, CBFA2T2, PHF5A, RNF214, RABL6, SLC4A1AP, NEK9, UBFD1, PSME2, SPDL1, CCNB2, ATP5F1A, FADD, HTATSF1, SF1, NUTF2, TCEAL4, WDR73, IPO4, ARIH2, NUP214, MAP2K2, FAM168B, ALDH1L2, VDAC3, SAP30BP, TAF4, PDK1, MRPS12, GTF2A2, STAT1, RNF20, DARS2, RPIA, NPEPPS, TPX2, GSR, RCC2, RARS1, TNPO1, HDGFL2, TTK, NUP98, AURKA, PHACTR4, CCDC91, LIMD1, SLAIN2, TPI1, WDR70, HPCAL1, RUVBL1, AP3D1, RAD51AP1, MAP2K3, ANP32A, MYO1B, LAGE3, PDHA1, RHOC, CBX3, NUP62, UBE2M, AASDH, UBR4, OLA1, NECAP1, YARS2, RFC5, WASHC5, TIMCC, ADO, NF1, GON7, ECHS1, BUB1B, TSNAX, GFPT2, MINPP1, PSMD14, RSRC2, ADA, PCMT1, MECR, RRM2B, XPO7, MCM2, CSRP2, PSMB2, GMPPB, IFT22, ERCC2, IAH1, TPRKB, NELFCD, EYA4, KIF15, RAB21, RINT1, ACBD6, SLC25A5, MED17, QSER1, SEC23A, HK2, ALDH2, NAA20, NIPSNAP1, TSFM, REEP5, TBC1D2B, TRRAP, PTK7, NABP2, USP22, KIF3A, LRPPRC, USP16, ARPIN-AP3S2, SPC25, OTUD6B, RANBP6, KIN, CAMKMT, ACADM, ZNF598, GGA2, SGO1, PPP2R1B, FLAD1, LRRC40, PDK3, MAP2K1, ATP6V1A, SNRPF, NDUFA8, PPAT, NIT1, NOP58, PRDX3, NDRG2, CKAP5, UBA5, DPYSL2, UBE2S, NMRK1, ARK2N, UBE2E3, PTPA, ZNRD2, CKMT1B, DIMT1, PYCR1, NPL, UBAP1, GLDC, TRUB1, KIF1A, PSMD13, ERC1, NCBP1, POLR2B, PGAM1, CSNK2A2, CRELD2, SRP72, GATAD2B, LYSMD1, NDUFAB1, EIF3J, CTNNA1, TRIP4, GLO1, MYD88, ATG7, GLRX2, ECI1, EXOC1, WHAMM, SRPRB, AKAP1, PHKG2, FUCA2, PATL1, FSCN1, POLR1E, DGUOK, GMPS, NUP153, AKT2, LYPLA2, MDH2, GRWD1, MTR, RPP25L, TRMT2A, HEXIM1, PYROXD1, MT-ND3, ZZEF1, KPNA2, GNB1, EEF2, BIN1, UBE2Q1, UBE2A, USP28, PPP2R1A, RASSF2, NUSAP1, WBP2, PPP1CC, EIF4G1, RABL2A, SNRPD3, P4HB, KDM8, GTF2H2C_2, ALDH5A1, MED16, EIF2D, UPP1, CIAO1, RIC8A, CIAO2B, NUP35, NDC80, DYNC1H1, ALDH7A1, HDGF, SDR39U1, RAD1, PABPC1, INPP4A, CCT4, HEATR6, SNRNP40, TBCD, SUCLG1, RSBN1L, PITPNB, DYNC1LI2, VRK1, OGA, ERI3, DDX3X, YJU2, PPP6R3, CCT7, SH3RF3, KNTC1, STK10, PGLS, L2HGDH, KIF11, HUWE1, PTBP1, NUBP1, SASH1, AKAP11, PDIA4, GMDS, CTSC, NOC2L, CPT1A, QTRT2, RBM22, CHRAC1, OXSR1, NKRF, CPTP, TNIK, METAP2, ACTN4, BRAT1, TUBGCP2, PSME3IP1, SPC24, ISCU, SHROOM1, LLGL1, ZNF318, PALD1, ZNHIT2, NUBP2, DUSP12, CTBP1, PHGDH, RPL8, PDIA3, PDLIM5, TAGLN2, PITHD1, SETDB1, BKGD, KHNYN, MRPL39, ECI2, POLE, HDHD3, BLVRA, NMT2, NRDC, PARK7, CCT6A, SCAF11, GTF2B, UBE2D3, DNPEP, HAUS7, HSPD1, GNL3, CAD, CHLSN, TPM4, GSK3A, GEMIN6, PRMT1, MMS19, GNL3L, GPX1, TNS3, PCBP3, DTL, GRB2, PARD6B, VPS18, DBNL, PAXX, ECHDC1, TRAPPC8, MORC3, PDP1, PYCR3, FLYWCH2, SPTBN2, ERCC1, PSMB5, RB1, PPP2R5C, POP5, TK1, YBEY, MAP3K20, RPS28, BCOR, IMPDH2, ETFB, TBCE, OXNAD1, MIS12, NIFK, RPP40, CNN2, SEC13, MARS2, ANKRD52, ESD, PDCD2, SUPT5H, USP9Y, ARHGAP17, VPS26B, SOS1, JMJD6, AP1G1, PGM2L1, RPS17, UGP2, ERP29, FANCI, OTUD5, CACYBP, ADD3, STIP1, NSF, CNN3, PFAS, RALGAPB, GATD1, PSMD11, HNRNPR, RFC2, SAFB2, HSPH1, ZNF470, DVL2, PPFIBP1, DYNC1I2, PCNA, AMMECR1, TUBG1, PDS5A, PCF11, CTH, TCERG1, MED29, GCLM, SGK3, TXN, RPRD1A, AGTPBP1, KIFC1, APEH, SART3, C3orf38, DDX59, EIF3M, RNPEP, GBA1, SRRM2, MAP2K5, GOPC, DLD, RAB3IL1, DCK, EIF3G, TLE3, DUS4L, IDH3G, ZNF503, RPS6KA3, SRGAP2, TMLHE, KCTD12, RBM8A, RRM2, AGO2, IRF2BP1, NFU1, NT5DC3, WDR45B, RAF1, HSPA4, BPNT1, INF2, HK1, UBE2F, DLG1, THUMPD3, RPL23, MVD, UBR7, EML4, STRAP, DYNLL1, MAP1B, SIVA1, TARDBP, SCRN3, NCAPD2, GTF3C4, RAC3, SOD1, CASP6, DNM1L, MAPK8, SCRN1, FOXK1, UBE2L3, UBE2O, SPART, PES1, TJP2, CAMK1D, LSM7, PLIN3, DDHD2, DNM2, IDH3B, TSEN15, METTL16, RPAP3, IARS2, ATXN2L, FANCA, KDM6A, EEFSEC, TKT, NES, RAB3GAP1, ZNF346, TIPRL, PCYT2, KBTBD6, DFFA, RNH1, CENPH, ALDH1A2, ALDH9A1, NT5DC2, PRKCD, RAP1GAP, IKBKG, CAP1, BLOC1S2, MPP2, STUB1, TRMT1L, PRPSAP2, GSK3B, LARP1, PLCL2, CASP3, SMC4, PSME3, NUP155, PITPNA, CRKL, HSP90AA1, PCM1, ORC5, APAF1, FOXC1, TRIP6, RRP12, BAG5, ADPRS, YARS1, CENPK, FARSB, RIPK2, CNOT1, EHBP1, RANBP3, RAB5C, RO60, POTEE, MTM1, XPO1, SHMT2, ANAPC5, EIF3L, GSTM3, PRDX6, TUBA1A, ATP6V1H, ASF1B, ACAT1, CDK4, AKAP8L, PRIM1, DUS1L, CUTC, KDM3B, HOXD13, SMARCB1, CDKN2A, RPL24, ELP4, DCAF6, PSMD6, SRXN1, PEX5, YWHAH, SKA1, KDM3A, EIF6, MOB4, RAP1GDS1, NUP188, DPH6, CPSF3, FN3KRP, PSMD2, KCMF1, PPP4R2, POLR2I, NHLRC2, DMXL1, XPO6, MAP4, EIF2AK1, RAB11FIP1, ADH5, NCK1, INTS14, PSMF1, ACAD10, SARM1, ARAP1, PPP6C, PRKAB2, SNRPE, GSDME, TCF12, GPSM1, CHM, HSPA9, ACBD3, GOT2, ITGA4, UBA6, COMT, SRP9, GTSE1, RPL18, ATG4C, NEK3, RNF2, HDAC8, ATF7IP, TACO1, UBR1, PIN1, MRPS5, ATP6V1G1, UQCRC1, LAMTOR5, MSTO1, STRIP1, USP24, CLTC, APIP, POLR2G, PAF1, TTC4, PDE4DIP, AIP, PTPN23, INA, TRNT1, CSTF3, LIN9, MED30, CHEK1, RPS27, DESI1, DLGAP4, LRRFIP1, LCMT2, BACH1, GNB2, ERLIN1, CKB, DDX20, TES, FAM111A, PPIA, MIF, WARS1, MTHFD1L, LGMN, KLHDC3, ADSS2, ANXA7, EDC4, AP1B1, PSMC1, COXFA4, GPX4, PSMC6, CAMKK2, AARSD1, OAT, POLD3, MTA1, EIF2B4, NLE1, PRC1, WDR44, TPMT, R3HCC1, ATOX1, PRMT7, HSDL2, BAG6, THOC3, PDSS2, ZYG11B, ANAPC16, MIS18A, EDNRA, GCLC, RPS6, NUFIP2, PHAX, ANKS1A

Column: NIHMS1515442-supplement-Sup_Table_4.xlsx-Fum-sensitive_N_2-SYMBOL
Caption: IA-alkyne analysis to define cysteine residues capable of directly reacting with fumarate (“fumarate-sensitive cysteines”; **Supplementary Dataset 4**)
Genes (1011): FAM86B2, RAD50, TRIM33, RRAGC, PBK, GCLC, SRP72, TJAP1, PDCD4, METAP1, SHMT2, FHL1, WDR45B, HUS1, WIPI2, NADSYN1, TUBA3D, CHEK1, ZFAND5, AARS1, PLA2G4A, TRMT10C, ASMTL, CDC34, BTF3, CEP55, HELLS, NASP, MMS19, RAPGEF1, NOC2L, DOCK7, GEMIN2, OSBPL11, OTUD6B, GFPT1, TXNDC17, DIAPH1, YARS1, CSTF2T, KIFBP, HSPA4L, TES, CDKN2AIP, SIKE1, RPL23, VIM, RAP1GDS1, MSRB2, ACBD3, ABRACL, EML4, RNF2, MIS18A, RPAP3, PTBP1, GSR, MECR, CDK8, CRTC1, RELA, PHGDH, MTA1, PSAP, GAPVD1, HMGCS1, RPS28, CHUK, AK2, DCK, PFN1, BTAF1, DDX19A, PSMD13, FKBP4, BUB1, MTHFD1, ZC3HC1, GNB1, STRAP, RIMOC1, SRXN1, HK1, CBX3, ACO2, CDK16, PPP2R1A, SEPHS1, UBE2R2, RPL18, TANGO6, DTL, PYCR1, MCTS1, ANKFY1, PSMC2, IMPDH2, DLGAP4, MAT2A, RNF114, ZNF346, RPS8, AKAP12, ETFB, ALDH5A1, IDH3B, BPNT1, ZNRD2, CCT5, NPEPPS, HECTD1, RING1, RPS16, PEPD, SNAPIN, COL6A1, CIP2A, ELP4, TXLNA, SRP68, PCBP1, TUBG1, TRUB1, AKAP10, SART3, AHSA1, OGFR, PSME3IP1, POLD1, PPA2, BRCC3, GLRX2, CHKA, BZW1, MAP2K6, NIT2, CASP6, TDG, THOC1, PSMD2, ALDH1L2, BCAT2, SUCLG2, EEFSEC, LAP3, PCLAF, CRBN, RUVBL2, C17orf75, SPC25, CDC16, ESD, YTHDF2, SUPT5H, PSMD9, PCK1, SNRPE, WBP2, NUP85, PRPSAP1, RPL24, CDK4, TPI1, PSMD14, PRRC2C, PFKFB3, SMC4, CSK, NUP98, HEATR3, KLHDC3, DDX6, SGTB, PPCDC, CASP2, CMTR1, SLK, ACAA1, DCTN1, CEP170, NUDC, BOLA1, PLS3, DCAF7, GTF2F2, CCDC91, NDUFS1, MIF4GD, LYPLA2, ARAP1, CYFIP1, SDR39U1, RNH1, KIF23, NECAP1, PML, PABIR1, ARPC1A, GTF3C3, TLE3, TUT4, FBXO22, SRPRB, ADK, GLRX3, CHM, GNB2, RTN4, KIF1A, UBR7, CAMK1, NOP58, RPL13A, SMN1, LRRC41, SCRN1, ATP6V1A, GSTO1, UGDH, PRDX4, ACAT1, CLIC4, HOOK1, MRPS11, PSMC6, SNX1, CLIC1, RECQL, ZC2HC1A, EIF6, PPM1G, PSMD8, TRAPPC12, MCM6, SKA3, POLR2I, ANKRD17, ACSF2, IVD, RABL2A, PC, BAG3, TUBA4A, NCAPD3, SMARCAD1, AKAP8L, NEK3, AIMP2, EIF2S3, C12orf57, RCC2, ADPRS, NT5DC1, THNSL1, SGTA, NGLY1, MAGED2, COPB1, ACOT2, NHP2, CACYBP, SMC1A, IDH3G, TRMT112, SEC13, TLE1, DDX17, MAD2L1, PRPS1, RNF7, PSME3, PTPN11, HNRNPL, GYS1, SLC4A1AP, RPS21, ALG13, LYSMD1, MTR, TSN, IRGQ, GSDME, RFC2, MAP2K1, HDAC8, YJU2, EFHD2, FARSA, MAP2K4, TK1, ALDH6A1, GORAB, ATG4B, ZYG11B, OAT, POLA2, TRAF2, PPP1CC, MEPCE, HCFC1, NUBP1, CDK5RAP1, CAMK1D, EPS15L1, TXN2, ENOSF1, DARS1, GAPDH, PABPC1, RPAP1, TRAPPC4, SNU13, YRDC, FASTKD5, EXOSC6, MAPKAPK2, TBCD, TRMT61A, THOP1, BAG5, CKMT1B, DCTPP1, XPO1, DGUOK, HDGF, ELP6, KNSTRN, IPO5, HSPH1, MAP2K2, ETFA, LIMS1, CTPS2, ACTR2, SLC7A6OS, KHNYN, RARS1, CCAR2, POLR1B, ARAF, PCBP3, ARF4, RPRD1A, COG3, DTNBP1, FUCA2, ZNF503, EDC3, WDR73, PYGB, SCLY, DSTN, DPH6, TEPSIN, CCS, GPKOW, CAPZB, PEX19, PITRM1, SMC2, SHTN1, HSPA9, PGLS, APEH, WARS1, CCT7, NCAPD2, NAA10, RASSF2, COASY, CAD, CENPH, MSTO1, DDA1, FHL2, SIRAL1, BCL7B, LAMTOR5, OGT, TRAFD1, FARSB, GPHN, HNRNPF, MIF, MARCKSL1, DYNLL1, GNL3L, CDC73, ATOX1, PPP4R2, PSMD1, RABGGTB, ELP1, DNPEP, CPSF3, MCMBP, R3HCC1, MORC3, DDX1, HNRNPLL, ISCU, XPO5, SMAP2, STK26, MGME1, TRMT10A, NACC2, COG8, CDC23, PPME1, PDS5A, PPIL1, TPRKB, USO1, LIMD1, MED29, PKM, USP48, LDHA, TCEAL4, AHCY, GCLM, BOD1L1, SP1, TUFM, AS3MT, ACAT2, ATP6V1G1, NDUFAB1, ISYNA1, NUP155, GLO1, DIS3, RPRD2, CPNE1, GOT2, LRBA, TCP1, RPS17, GSK3B, RPS27A, NSUN2, RTKN, PSME2, FANCI, GSK3A, MAP7D1, UQCRC2, MSH6, RPS3A, MAPKAPK3, PIN1, PRMT1, IRS4, GOPC, SND1, CCT8, TIMELESS, PCBP2, SMNDC1, TACC3, GMPS, PRKAR2A, EXOSC4, TIPRL, ANXA7, C9orf78, SPAST, CACUL1, GFPT2, ZNF687, GTF2B, SYNE2, FN3KRP, FKBP10, MAEA, NTMT1, PLOD2, TRMT2A, CASP8, RPA1, YWHAG, MID1IP1, TUBB6, POLA1, CRKL, CCDC88A, GSTCD, GSTP1, CIAPIN1, HSPBP1, PCK2, PSMA4, METTL2A, TTC4, PDK2, LRRC47, GMPR2, KCTD12, PPP4R1, HNRNPR, GEMIN4, TXN, ELAC2, MPI, TLE5, SRP9, ACADM, SKP1, ANKRD54, CFL1, ARK2N, NSMCE3, ALB, ANLN, BORCS7, PITPNB, LAGE3, EEF1A2, CNN2, IP6K1, NDRG2, MBIP, SNRPF, ACADVL, HAT1, ACTR1B, AP4E1, USP28, TAGLN2, HSD17B10, AURKA, FLCN, EXOSC3, SOD1, RANBP3, GLRX, PDCD6IP, ERI3, ADD1, ZW10, C3orf38, PCMT1, VBP1, DNAJB11, KPNB1, CTU1, RSBN1L, PSMB2, GAK, EIF3M, DYNC1H1, SUCLG1, MAP4, ACTB, CSTF2, STUB1, NES, CDK5, DDX5, PRPSAP2, NIFK, GGA2, RPS12, LARP1, HSP90AB1, STAT5B, TAF6, INPP4A, ZWINT, MTMR14, STRN, DESI1, PFKFB2, SRR, CCNH, EDC4, RRM1, KIF3A, RPAP2, ALDH1A2, TBC1D13, ECHDC1, MAP3K20, NHLRC2, USP22, OLA1, FLYWCH2, MAP2K7, BCAS2, TP53BP1, RILPL1, DNAJA1, LRRFIP1, CASP3, CUL2, PLK1, BIRC2, KPNA2, MAPK9, GSTM3, AP3D1, L2HGDH, UBE2L3, CDK11B, NUP205, RPL34, PRKAA2, TBCE, WDR4, RBBP7, YWHAQ, FLNA, AARSD1, AKT1, ELOB, NDC80, PSMC5, MPP1, PTPA, MAP2K5, PSME1, FLII, LANCL2, GON7, MOB4, PDCD2L, ATF7IP, TPM4, ETHE1, NOSIP, RABEPK, STIP1, C21orf91, AP1G1, DNM3, AHSG, VASP, EEF1A1, HTATSF1, TXNDC12, DHX36, TSLIG3B, UCK2, RPS23, DLG1, RBM22, UBA6, GAMT, NUDCD2, PDPK1, NIT1, CFAP36, ADA, ACLY, CCT6A, HUWE1, GCDH, RPS11, IDH2, TARDBP, CSNK2A2, SAFB2, PSMB7, PPP5C, MINDY3, DCTN2, TXLNG, PTGES3, SH3GL1, RPS6KA1, EIF3I, NUDCD1, DLD, UBQLN4, DNMT1, LDHB, ALDH7A1, NUSAP1, RPS2, PSMC4, FOXK1, ATP6V1B2, LRRC40, AHCYL1, PTK7, CAPN2, FBXO30, ANAPC7, ARL2BP, ACADSB, UBE2D3, METTL16, UBE3A, GNE, VAT1, SDHAF3, DPH3, OGA, PPP6C, RUFY1, CAST, PXN, PPP6R3, ARNT, GRSF1, WASF2, GATAD2B, EIF2AK1, QRSL1, PARD6B, ERCC3, SF3B6, FER, IDH1, RFC5, HNRNPK, LTBP4, TUBB2B, MED17, UGP2, PEF1, SAAL1, PGM2L1, MRTFA, NIPSNAP1, SQSTM1, APOBEC3C, NUP93, DPH1, RNF214, DFFA, UNC45A, UBA3, CKB, REEP5, MYL12B, GTF3C4, DNAJC2, ATXN10, NARF, NCBP1, ECHS1, NT5C3B, UBE2E3, CLIC5, RPP25L, EEF1G, HK2, TIMCC, PGP, RAD18, PFAS, TRAP1, NTPCR, CLN5, MCM7, NAA30, RB1, IDH3A, MTA2, FTO, SUPT6H, NUMA1, MCM5, TSEN15, CBS, NUP62, PPAT, SHMT1, PDLIM5, STXBP4, ITPA, CPNE3, ECT2, NUP153, UBA2, RBBP4, TNPO3, ZC3H4, NOP56, METTL3, CORO1C, RNF113A, EIF3A, POLE4, CHMP5, PITHD1, ASF1B, RAF1, COG5, RPL30, IFT27, POP5, ALDH9A1, OTUD5, PARG, UROD, NUBP2, TPX2, CNN3, ASNS, MRPS6, COMMD6, UBA1, PPA1, NRDC, GEMIN6, DPYSL2, MALT1, UPP1, CTU2, CHEK2, EEF2, HMGCL, LYRM7, SHCBP1, HSPA4, CLNS1A, CPSF1, PES1, SPDL1, CUL3, TBC1D15, RPS3, CHERP, CSTF3, KEAP1, DNAAF5, HNRNPM, ALDH2, MTHFD1L, SCRN3, CPOX, TTLL12, GRB2, FH, XRCC3, TPMT, ZRANB2, HAUS6, DENND4C, DCPS, CHD4, DFFB, YWHAE, EPS15, TNIK, PRDX2, TUBB, RAB28, GTPBP1, RACK1, KHSRP, ERO1A, RAN, TIGAR, CWF19L1, SNX6, SF1, ARF5, SPART, PLOD1, TCAF1, STK38, RAB3IL1, IQCJ-SCHIP1, MCM3, SPAG9, IBA57, PGK1, RPS6KA3, MMAB, LAS1L, DBNL, AHNAK, ZC3HAV1, GMDS, RPS27, CNOT4, NEK9, PRDX6, RPL10, ARPIN-AP3S2, COG1, CTTN, IST1, HSP90AA1, CBL, UQCRC1, UBE4B, DCXR, STK10, GRPEL1, UCHL1, MTMR1, YWHAH, MICALL1, CCT3, HPRT1, RPS5, DRG1, TSR2, RPS6, RPL32, HSPD1, ZWILCH, WAPL, EIF2D, ACAA2, VPS26B, MVB12A, TMPO, DNM1L, CLTC, CTPS1, ORC3, ORC6, TSR1, VPS26C, LIG1, BLOC1S3, MACROD1, ACTR10, PCNA, RTRAF, IPO7, OTUB1, DBN1, EIF3CL, PDSS2, ECI2, ALDOA, FAHD2B, PSMD12, GART, DSP, PHF5A, ACBD6, HDAC1, ALDH1B1, FASN, ASRGL1, CSE1L, GANAB, ILKAP, ERI1, RBM8A, NMT2, NDRG3, NELFCD, PRKCSH, NCKIPSD, HNRNPH1, EPRS1, OXSR1, FSTL1, NAA15, MAP1B, ACTR3, GLRX5, PRPF38B, AKAP1, HPCAL1, BLOC1S6, PGAM1, C2CD5, ISCA2, CHRAC1, TRIM28, KCTD3, BOP1, MSH2, ERO1B, UBE2O, RNF40, CTIF, SAMHD1, CAP1, SMARCC1, PLIN3, BUB3, PARK7, PRMT2IP, IAH1, SARM1, RPS20, SH3PXD2B, TBC1D4, SPR, TRIP6, KIN, QTRT2, TBC1D9B, CA8, GPX1, ALDH18A1, GTF2H2C_2, IFT74, RPLP0, NUP214, PAICS, ANXA6, MAP2K3, KLC1, TTC1, NFU1, PRDX5, RPL4, TCERG1, MCCC2

Column: NIHMS1515442-supplement-Sup_Table_4.xlsx-Fum-sensitive_N_2_SD_0_25-SYMBOL; NIHMS1515442-supplement-Sup_Table_4.xlsx-Fum-_Suc-sensitive-SYMBOL
Caption: IA-alkyne analysis to define cysteine residues capable of directly reacting with fumarate (“fumarate-sensitive cysteines”; **Supplementary Dataset 4**)
Genes (700): VBP1, CACUL1, DCXR, QTRT2, RPA1, CTTN, LRRFIP1, HNRNPF, YWHAG, MTHFD1, TTC1, GSTP1, NT5DC1, AHSG, FH, CCT8, BLOC1S3, TUBA4A, TXLNA, SPC25, XPO1, KLHDC3, MAP2K2, ALDH1B1, MMAB, PRPSAP1, MAP2K6, EEF2, TCERG1, RECQL, LRRC40, STUB1, ZWILCH, DARS1, TNPO3, CHD4, CDC16, OTUB1, PFKFB3, AHCY, PAICS, YWHAH, PRPF38B, LANCL2, CHMP5, DNAJA1, PSME3IP1, TUBA3D, BAG3, SARM1, ADA, ACAA1, TRMT61A, HNRNPM, ERI1, THOP1, MRPS11, FASTKD5, PSMD12, CTPS1, TLE3, PRPS1, PSMC2, ADD1, RPS17, RPS8, LYPLA2, FARSA, TUT4, HOOK1, HSP90AB1, MAP2K3, OSBPL11, GON7, HECTD1, REEP5, ACTR2, PPP2R1A, SAMHD1, DPYSL2, PC, PFAS, SF1, GCLM, MSRB2, PRDX6, NIT1, IFT27, GLO1, MCM3, SLK, SCRN3, CHEK2, BLOC1S6, GSTM3, TLE5, UBR7, TJAP1, TSEN15, CTU2, CASP3, ZW10, ACLY, PLS3, RNF214, NTPCR, NUDCD2, ORC3, TBCD, PCLAF, SRPRB, BUB1, ACAT1, PSMB7, ECT2, ACADVL, RPS3, MAP1B, GLRX, COG5, RAF1, ECHS1, GLRX2, PRDX4, WIPI2, SRP9, EPRS1, UBE4B, MAP2K5, NASP, NT5C3B, MSH2, METAP1, PEX19, SHTN1, CASP6, MVB12A, ACTR3, KHSRP, PCBP1, HTATSF1, FLYWCH2, CKMT1B, LYRM7, WBP2, NAA30, SHMT1, TCP1, DNPEP, ELOB, TIPRL, DDX19A, SMAP2, PKM, CSE1L, PEF1, CSNK2A2, SYNE2, PSME3, VIM, CTPS2, RAB28, DYNC1H1, UBA2, GATAD2B, PEPD, ASRGL1, PCBP3, GAPDH, DSTN, GNE, NMT2, MAP2K4, PPP1CC, CWF19L1, POLE4, AP3D1, HSPH1, ALDOA, SAAL1, PGK1, TPMT, NCAPD3, NADSYN1, DNMT1, CDK11B, ADK, PDCD6IP, RBM8A, ZNF503, GEMIN2, SNRPF, FOXK1, RCC2, AKAP12, TCEAL4, DDX6, PSMD9, DBNL, MEPCE, RPS3A, ACSF2, GSTO1, LRRC41, RNH1, SAFB2, HK1, HSP90AA1, BCAT2, PPIL1, NEK9, GTF3C4, TIGAR, ZC3H4, MTA1, STK38, SNAPIN, MICALL1, NUDCD1, POLR1B, CBS, GLRX5, RTRAF, TXLNG, TUBB, AKAP8L, PRKCSH, IST1, GMPR2, SPDL1, RNF40, XPO5, ACADSB, NCAPD2, UBE2D3, SH3PXD2B, HSPA4, STRAP, TUBB6, GSDME, CPNE3, NES, YARS1, CCDC91, TPM4, PPM1G, GORAB, PABPC1, TRUB1, ILKAP, ASNS, SUCLG2, ESD, ANKRD54, ERCC3, STXBP4, HDGF, LIMS1, CCT3, ACTB, SNRPE, FAM86B2, MAPKAPK2, PITHD1, ELP4, GRB2, UBE2E3, PSMB2, ATF7IP, DCPS, ZWINT, OGFR, PCBP2, CA8, OGA, BPNT1, INPP4A, TUFM, GPKOW, RFC5, CLIC1, NUP153, RNF7, CAPN2, NIFK, IBA57, RPS11, EIF3M, EXOSC4, MTA2, TRIM33, PRMT2IP, RAP1GDS1, CTU1, ETFA, APEH, PRDX5, KIN, KIF3A, RAN, GAPVD1, HAUS6, DLGAP4, DFFA, HNRNPR, RPL4, GTPBP1, ACAT2, DTNBP1, AP1G1, HNRNPH1, FSTL1, ALDH18A1, TXN2, KCTD3, OTUD5, NAA15, TBC1D13, DLG1, SRP68, MTHFD1L, PPAT, DRG1, AHCYL1, MIS18A, HSPD1, SOD1, CDK5RAP1, ARF4, STK26, FLII, EIF3CL, SP1, ECI2, GOT2, FKBP4, HNRNPK, FTO, CHKA, DCTPP1, SGTA, TK1, PTPA, TANGO6, NUP214, CUL2, RING1, NOC2L, NECAP1, NHLRC2, CLIC4, CIAPIN1, EIF6, PDLIM5, RPS28, CDK16, NUP85, AIMP2, RILPL1, BCAS2, BOP1, GAK, TTLL12, AKAP1, PLOD1, FKBP10, YWHAE, AARSD1, TXN, NARF, BOD1L1, HCFC1, SMNDC1, TRAF2, ERO1A, PLOD2, NIT2, TPI1, DIAPH1, EIF3I, DNM3, KIF1A, RPL13A, GFPT1, NEK3, ATP6V1B2, TES, UQCRC1, CSTF2T, TXNDC17, CAMK1, TTC4, RAD50, MTMR14, GSK3B, PPP5C, DHX36, NOP58, PLIN3, MYL12B, CSK, EFHD2, MCM6, FARSB, CHRAC1, FASN, DCTN1, YWHAQ, AK2, RPL24, PITPNB, MCCC2, C9orf78, GMDS, EXOSC6, RPL10, KPNA2, TBCE, UBE2R2, CMTR1, YJU2, GCLC, SMC1A, ALDH7A1, DDA1, SKP1, COG1, RPS5, PRDX2, CAP1, HNRNPL, NPEPPS, PPA2, ELAC2, CAD, CAST, AURKA, USP48, TP53BP1, RTN4, RASSF2, STIP1, POLA2, RRM1, WASF2, PPP6R3, TAF6, ISCU, OGT, ACOT2, WDR73, NELFCD, PPME1, HSPA4L, RPRD2, AP4E1, SMARCC1, POLA1, ZNF687, FHL1, GAMT, GRSF1, EEF1A1, RBBP7, CCAR2, TAGLN2, GTF3C3, CHEK1, RABGGTB, IFT74, WDR45B, SRXN1, TRAPPC4, USP28, LRRC47, SQSTM1, COG3, QRSL1, UBA3, ADPRS, SUPT5H, ARPC1A, TBC1D9B, RUFY1, DPH6, ARF5, PFN1, NACC2, EIF2AK1, IDH3G, THNSL1, TRAPPC12, DBN1, PIN1, CDK8, UBA1, DSP, RPLP0, CORO1C, MCM5, TPX2, PCK2, TSLIG3B, TUBB2B, CLIC5, ZC3HC1, MAGED2, SRR, CAMK1D, PARG, PHGDH, ANXA7, UBE2O, GCDH, ANAPC7, GPHN, MAEA, PCNA, ASMTL, KCTD12, SLC4A1AP, TRMT10C, ISYNA1, CNOT4, EDC3, DDX17, ETFB, CCT7, THOC1, PGAM1, PDS5A, C21orf91, SLC7A6OS, METTL16, DCTN2, MED29, PDPK1, ERI3, DESI1, GART, HAT1, LARP1, CBL, MMS19, LAGE3, RPS6, UBE2L3, PDK2, SCRN1, IQCJ-SCHIP1, PSME1, SNX6, OLA1, RPS21, BAG5, NUP98, RFC2, RRAGC, BTAF1, DPH3, PPA1, MAT2A, NTMT1, TIMELESS, PSMD8, SPAST, CEP170, PDCD2L, COPB1, MCTS1, CPOX, SMC4, ATXN10, UROD, DNAAF5, GSR, CDK4, CFL1, OXSR1, IDH2, GYS1, HMGCL, ZFAND5, POP5, AHSA1, TNIK, NIPSNAP1, GRPEL1, MGME1, CCT5, EIF2S3, POLR2I, PSMD2, SH3GL1, BZW1, HSPA9, GSK3A, NUMA1, HPRT1, DNM1L, CIP2A, MPP1, ATP6V1A, RELA, CAPZB, L2HGDH, SIRAL1, RPRD1A, MORC3, DIS3, FLNA, PSAP, CACYBP, ARK2N, ELP1, ISCA2, NUBP2, CRTC1, DPH1, HUWE1, ARL2BP, PRKAA2, CENPH, TLE1, CNN2, NDRG3, UBE3A, RPS6KA3, LAS1L, GGA2, MAD2L1, NDRG2, PTPN11, DDX5, CSTF3, ATP6V1G1, RPS6KA1, HDAC8, UBA6, DENND4C, TXNDC12, SMN1, TRMT112, RB1, LIG1, ASF1B, LYSMD1, NAA10, CLN5, CLTC, NDC80, CCNH, EEF1G, UPP1, KLC1, TRIP6, LAP3, ITPA, UNC45A, PPP4R2, NUP155, NUDC, PDCD4, SNX1, COL6A1, TBC1D4, STK10, PABIR1, PBK, RPL32, NSUN2, ANKFY1, RAB3IL1, UCHL1, PCK1, UBQLN4, MAP4, UGP2, CRKL, EEFSEC, MAP2K7, WARS1, CLNS1A, PSMD1, ACAA2, CPSF1, LRBA, TACC3, TARDBP, HSD17B10, TRAFD1, IDH3A, ALDH1A2, TRAP1, OAT, ZNRD2, BCL7B, CDK5, GMPS, IRGQ
